Paper: PMC8120261
Source: Rummagene, which extracts columns of genes from supplementary tables. Genes are given as human symbols even where the study used another organism, and not in the table's order.

Column: DAD2-13-e12140-s008.xlsx-S_Table_10-Unnamed_9
Caption: The conversion and follow‐up timelines for the 526 MCI patients are shown in Table **S1B**  Supporting Information  Click here for additional data file
Genes (5): CTNND2, SLC24A3, PEBP4, PRKAG2, MROH9

Column: DAD2-13-e12140-s008.xlsx-S_Table_11-Unnamed_9
Caption: The conversion and follow‐up timelines for the 526 MCI patients are shown in Table **S1B**  Supporting Information  Click here for additional data file
Genes (7): EGFR, DDX60L, FER1L6, AQP1, CTNNA2, UTP20, GLCCI1
